Gene lists read by software from the paper's tables and supplementary files (Rummagene). Names were converted to human gene symbols, whatever the organism studied; row order is not kept.

Genes (29): HAT1, TRIP12, XRCC5, CBX3, MDC1, DNTTIP2, HMGB1, WIZ, ZNF24, H1-4, CHAMP1, H2AC6, HMGA2, PARP1, CDCA2, ZNF512B, TPX2, H2AC14, HMGB2, POGZ, H3C13, MKI67, BRD2, PSIP1, ILKAP, CDCA8, SSRP1, H1-2, GTF2I
Column: ijms-24-04246.nxml--BioID2_AP_MS
Caption: confidence interactors that were enriched in both the BioID2 and the miniTurbo interactome experiments (**Table 1**)  Top HMGA2 interacting candidates identified in both SILAC BioID2 and miniTurbo AP/MS experiments. For each experiment, the # of peptides identified is noted, along with the log2 SILAC ratio quantified by MaxQuant or calculated based on intensity values (italicized). “Bait only” indicates that the protein was only biotinylated/captured from cells expressing ligase-tagged HMGA2. Proteins annotated on Biogrid as putative HMGA2 interactors are indicated. Comparison to the Gingras lab’s BioID control dataset [47] is annotated as follows: (-) not detected, (≤) fewer or same number of peptides detected in NLS-BirA* datasets compared to GFP-BirA* datasets, (# peptides detected in NLS-BirA* datasets/# peptides detected in GFP-BirA* datasets). Proteins in bold text were further validated by co-precipitation or BioID/Western blot analysis (see Figure 4)Experiment 2GeneHMGA2H2AYHIST1H1CHIST1H1EHIST1H2ACHIST1H2AJHIST1H4FHIST2H3DH2B1L/MBRD2CBX3CDCA2CDCA8CHAMP1DNTTIP2GTF2IHAT1HMGB1HMGB2ILKAPLAP2BMDC1MKI67NUMA1PARP1POGZPSIP1SSRP1TOP2ATPX2TRIPCWIZXRCC5XRCC6ZNF24ZNF512B

Paper: PMC9966875
